Paper: PMC3648350
Source: Rummagene, which extracts columns of genes from supplementary tables. Genes are given as human symbols even where the study used another organism, and not in the table's order.

Column: 1471-2105-14-138.nxml--Gene
Caption: that these results are adjusted for testing about 77 million pairs of SNPs. Table **4**  Location of the SNPs involved in a significant SNP-SNP interactionIL23RHDAC4HLA-DOAACACBC1orf81intergenicNOD2
Genes (5): ACACB HDAC4 HLA-DOA IL23R NOD2
